Paper: PMC10726608
Source: Rummagene, which extracts columns of genes from supplementary tables. Genes are given as human symbols even where the study used another organism, and not in the table's order.

Column: 12859_2023_5615_MOESM1_ESM.docx-0-stromal_signature
Caption: TCGA (https://portal.gdc.cancer.gov/) using the TCGAbiolinks R package (v2.28.4) with GDCquery, GDCdownload, and GDCprepare functions [**1**]  Additional file 1: The gene lists for “stromal signature” and “immune signature”
Genes (141): SAMSN1, ITGAM, ADAM12, KCNJ8, ITIH3, MAF, SIGLEC1, ECM2, SH2D1A, COL10A1, CILP, BGN, CDH5, DIO2, GREM1, DDR2, COL5A3, SGCD, HEPH, COMP, APBB1IP, C3AR1, CLEC7A, FPR1, COL1A2, HDC, NOX4, PDGFRB, CCN4, RARRES2, LDB2, CD33, TNFSF4, CD93, PAPPA, EGFL6, TLR2, CD248, FOXF1, CH25H, TLR7, EMCN, RGS4, ITIH5, ADGRA2, EDNRA, COL3A1, ENPP2, IL1B, AOC3, COX7A1, CD86, PIK3R5, PLXNC1, SPON1, ASPN, PTGIS, FRZB, RASGRP3, BTK, ITGBL1, PDE2A, FASLG, SULF1, IGF1, AIF1, MS4A4A, NME8, ADAMTS5, C1QB, FBLN2, EDIL3, ATP8B4, LUM, ZNF423, PTGER3, CXCL9, COL14A1, ACTG2, MFAP5, CCR1, F13A1, LRRC15, THBS2, CD163, VCAM1, TNN, ITM2A, TCF21, COL6A3, WNT2, ABCA6, ISLR, MS4A6A, PRKG1, MMP3, MSR1, CSF1R, C1QA, MXRA5, IL18R1, ERG, SFRP4, FAP, TFEC, ARHGAP28, TRAT1, SERPING1, GIMAP5, PLPPR4, ZEB2, CXCL12, ZFPM2, RAMP3, IGSF6, SP140, LRRC32, OLFML2B, VSIG4, PLXDC1, PCDH12, COL8A2, RSAD2, SPON2, FCGR2B, COL15A1, DCN, KDR, LMOD1, TENM4, HGF, FCGR2A, RUNX1T1, OLFML1, ENPEP, SCUBE2, CD14, CXCL14, FMO1, CD200, LY86

Column: 12859_2023_5615_MOESM1_ESM.docx-0-immune_signature
Genes (141): P2RY14, IFI30, IL10RA, CSTA, CLEC4A, KLRB1, LGALS9, ARHGAP15, CCL5, BIN2, TNFAIP3, LILRB1, KLRK1, FCER1G, CD247, FYB1, HLA-DRA, IL32, RABGAP1L, DOCK2, CD3D, PTPRE, CTSS, VNN2, GIMAP6, SELL, ITK, ADCY7, NCKAP1L, CD37, GIMAP4, HCK, PRF1, WIPF1, LTB, CD53, TRAF3IP3, MNDA, NFKBIA, LST1, SELPLG, SAMHD1, EMP3, IL18RAP, MAFB, CORO1A, LILRB2, SRGN, CLEC2B, GZMH, GNLY, GBP1, GZMK, GPR65, EVI2B, ALOX5AP, CD74, RAC2, S100A8, PTPRC, CASP1, GMIP, PTGER4, HLA-E, RHOH, RNASE6, HLA-DPB1, RAB27A, S100A9, CD2, IL2RB, NCF4, LCP2, ARHGDIB, FGR, GMFG, PSTPIP1, ITGB2, MSN, CCR7, AOAH, IRF8, LPXN, RASSF2, ZAP70, CD52, TGFB1, HLA-DPA1, GBP2, ITGA4, CD48, IL7R, TPP1, PVRIG, LAPTM5, HCLS1, SH2B3, LYZ, MICAL1, ITGAL, RGS1, HLA-G, TNFRSF1B, VAV1, TPST2, CD69, ADAM8, IKZF1, IL2RG, CCDC69, CYBB, GLRX, MFSD1, LY96, TYROBP, FGL2, ARHGEF6, CST7, NCF2, PTGER2, NKG7, FLI1, BCL2A1, TAP1, TCIRG1, GZMB, CD302, HLA-DMA, LCK, PTPRCAP, HLA-F, CD27, MYO1F, LSP1, IL4R, SLA, LAIR1, HLA-B, PLEK, CD300A, RHOG
